Paper: PMC10209398
Source: Rummagene, which extracts columns of genes from supplementary tables. Genes are given as human symbols even where the study used another organism, and not in the table's order.

Column: mmc2.xlsx-AD-vs-HD-diff-p-val-0_05-FC-2_g-gene_id
Caption: purified platelets in AAD patients were measured using RNA sequencing (RNA-seq) (Table S1 and **Data S1**)  Data S1. Differential expressed genes in platelets in AAD patients compared to HDs, related to Figure 1
Genes (342): MYL4, ZBTB32, H2BC14, DNAJB4, AK5, TWIST1, BASP1, AHR, FCGR3B, CACHD1, NETO1, CTNND2, CA4, ZNF273, RAB44, TRIAP1, LRTOMT, THEM5, DUSP5, FABP4, NKIRAS1, SEC14L2, EFHB, NPAS4, HDC, PLEKHA6, TTPAL, HPSE, FABP5, TFEC, ZNF74, GAB1, HEATR9, GNG12, CYS1, KLHL35, DEFA4, OR2T8, ATPAF1, GET1, TMTC1, NAMPT, UBE2C, TIMP4, BMP4, PPARG, NAPG, IL1R2, CYP20A1, INSYN2A, DSTN, MFN2, ENC1, CHST13, ATP2B2, LCNL1, KCNG1, LYPD2, SERP2, GSTM1, MPP2, CRYBA4, ITGAV, GCAT, FCAR, TUBAL3, AKAP12, FDXR, HSPA12B, REEP6, TBX3, ZNF354C, LPAR4, KCNQ2, SMAD5, IGF2, ZNF71, SERGEF, CFH, CD160, GLDC, HTRA1, CFAP99, FHAD1, H4C9, ATP1B1, POLR1F, CDT1, GRPEL2, FBXO30, PI3, TGFB2, CPNE4, SOX9, LAMC1, LIPC, CROT, TRIM10, KLHL13, MAPRE3, PAQR4, GJA1, ADAMTSL2, KCTD7, MAS1, MUC8, CRISPLD2, SPAG4, ROBO4, MYO18B, FHL3, GPR55, TOMM5, SH2B2, RBMS2, RNF217, NECAB2, TBC1D3L, FKBP5, TMEM200A, KRT19, CCDC163, LOC107984638, MMP9, GCNA, WWC1, JADE3, GPA33, APLP1, FRS3, MATN1, HLA-DQB2, TWF1, PLCB4, CLN6, TMC4, KREMEN1, SPARCL1, STK3, EEF1A2, LCN8, BCL3, SLC22A31, GRAPL, SULT1B1, PYCR1, ARL4D, KCNJ15, TFPI2, IL12RB2, C8orf88, SPRY1, PKP2, DEPTOR, LOXL3, MME, AEN, FAM107A, B3GNT4, NUPR1, ZBTB21, TIPARP, NDN, S100A8, BPI, FMO2, SFRP5, SACK1D, SSUH2, NFKBIA, CDHR1, IFT57, TAFA2, ZNF683, HBE1, NOG, SLX1A, ZNF234, ANPEP, DEFA3, RAP1GAP, UNC13B, SIAH1, ARHGEF19, SYCE1, SOCS3, ENO2, MGAM, TNS2, DUSP10, LOC101059915, WNT5B, TSPAN2, CD300A, FMN1, GPR137C, PGM2L1, PDZD8, CCZ1B, SYNJ2, CRABP2, HS3ST1, PODNL1, U2AF1, PSRC1, SLC39A8, PADI2, NEXN, LONRF3, TPST1, ZDHHC9, EEF1AKMT1, RGS2, CXCR2, FAM131B, GM2A, THBD, LRRC70, ST8SIA5, RGS1, PLA2G4A, SGK2, ACVR2A, ZWILCH, RIN1, SARDH, DUSP15, KLK1, AGMAT, HOMER1, MATCAP1, LOC112267855, SMIM10, LOX, MAP4K3, POMZP3, MXRA7, TIAM2, CD83, MARCHF4, SNX7, NLRP6, DUOXA1, MMP25, EFEMP2, IL33R, CEACAM8, SLC2A14, BEST1, AZU1, MMRN1, DUOX1, ADISSP, DYSF, FFAR1, KIR2DL1, PSPH, NXF3, UST, PGBDF, ATP6V1C2, CTSG, CBR4, LRRC4, MCEMP1, ACY3, SPATS2L, CLEC7A, TMEM37, MNDA, FNDC4, ELL2, GCA, FBXO6, ADM, TMT1A, C1QC, TUBB6, RNF208, ANO7, ITGA1, PRRT4, VIPR2, B3GNT2, OLFM2, CDYL2, ALOXE3, NSG1, DUSP19, DBP, NFIL3, ITGAE, NECTIN3, DGAT2, ST3GAL4, CAVIN3, FSD1L, S100A9, ZFP57, STAG3, PHLDA2, RIMKLA, AQP9, ALPL, TGM2, SYNC, TEF, STRAP, CD177, WFDC1, ABCA6, MCM2, NANS, ITGAD, CD8B, MCEE, OXNAD1, SLC9B1, CEMIP, VPREB3, GPER1, MAOB, ACSL1, DNAAF3, FAM20A, CHRNA2, CPXM2, TBC1D7-LOC100130357, CFAP73, CD248, ZNF280D, PABPN1L, SMIM1, PELI1, NHERF2, CMKLR2, MYZAP, PPP1R17, ADAT1, DOCK1, S100A12, TNS3

Column: mmc3.xlsx-CASE-vs-CONTROL-diff-p-val-0_05-gene_id
Caption: PRs-treated monocytes in the presence of MMP-9i or vehicle (Figure 3J, Table S1, and **Data S2**)  Data S2. Differential expressed genes in cultured monocytes upon AAD patient-derived platelet releasates stimulation, with or without MMP-9 inhibitor, related to Figure 3
Genes (100): HK3, SDS, H2AC17, STEAP1B, FLRT2, FCGR3B, GPNMB, FAM228A, AKAP19, GCSAM, SERPINB7, PADI2, SSC4D, NUPR1, TLCD2, TINAGL1, PTGFRN, MT3, CCDC80, CHDH, SPINK1, CPLX3, PRELID3A, SERF1B, RAD51, TMEM150C, CCR5, CLIP3, SCIMP, H2BC9, SALL2, TMEM54, RPA4, PPP1R17, MOK, WIPF3, LOC102724594, IL24, LRRC31, SLC22A13, LTBP2, FOSB, CLEC7A, LUM, IL6, IL23A, COL17A1, TGFBI, IQCK, SMAD6, PDK4, ANK2, RAB7B, OLFML2B, ACOT11, HIC1, IL9R, DHDH, ZFHX2, COL11A2, RASD2, ZNF433, S100A4, STAB1, LAMC2, PIERCE1, APOE, MARCO, STKLD1, AMPH, HSD11B1, FPR3, CCR2, CD163, HAS3, TBC1D3I, STAP1, FHAD1, RGPD5, ANOS1, FTCDNL1, CAV2, PLOD2, KANK4, SACK1D, MAEL, CLGN, CXCL3, DLL4, EDNRB, CXCL6, CLEC1A, SAPCD1, IL19, FADS2, S100A2, SFTPB, PPBP, GPR31, CCDC39
